Paper: PMC9417189
Source: Rummagene, which extracts columns of genes from supplementary tables. Genes are given as human symbols even where the study used another organism, and not in the table's order.

Column: pone.0265306.s001.xlsx-S1-SYMBOL
Caption: located in untranslated gene regions, non-coding transcripts, predicted splice sites and outside genes altogether (**S1 Table**)  Description of all somatic variants of PitNET exomes.(XLSX)  Click here for additional data file
Genes (129): PDE3A, NEK11, GALNT17, HMCN1, UGT3A2, RGS6, NF2, ZBTB17, ROBO1, COL18A1, SLC34A2, SPATA22, RAG2, PHKA2, GNAS, IRF2BP1, ZC3HAV1L, TUBGCP6, CENPA, UGT1A9, SERPINB4, DCHS1, PALM2AKAP2, PHYHD1, CCDC88A, LAMA3, SERPINC1, EDNRB, RPF1, FAM194C, SGPL1, ZNF506, MS4A6A, R3HDM2, MAP2K1, ANKRD6, UCKL1, SMARCA4, CMYA5, SMARCAD1, ZNF74, KIT, KHDRBS2, PRPF8, SLITRK5, CFAP69, POLR3B, LIPH, CLDN19, CRTC3, DAW1, DOCK3, PLEKHH1, GRID1, ZNF613, NKX6-2, KLHL4, BTK, ZNF25, RYR1, LIN54, ZNF560, PGAP1, ANO5, TESK1, VLDLR, ANO4, PUS7, PNP, ALX1, SCN3A, ALMS1, ADAMDEC1, KSR2, GRAMD1C, SLC2A12, ZNF79, GABPB2, ZNF749, TEX36, RPS6KA1, GLMN, CHRD, ITK, CFAP54, ARG1, SLAMF1, GKN2, VWA5B1, ATXN10, RAB30, PLA2G6, HECW1, ZNF441, CBS, GPR160, ATF4, CRBN, LMO7, EPHA10, LUC7L3, DST, LAMA1, MPRIP, TTC7B, SLC7A5, DPYD, ANK2, MATN4, NPHP4, CCDC138, PRKDC, FCRL2, OR4K5, GNL2, AHNAK, TENM3, CLIP1, MYO7B, CLEC1B, TEX2, ANK3, ROBO2, TSC2, ZNF730, ZNF551, ODF2, GOLGA2, HSPG2

Column: pone.0265306.s001.xlsx-S1-Gene_ID
Genes (129): SLC2A12, HMCN1, ZBTB17, ZNF730, CRBN, TESK1, FCRL2, ATXN10, GNL2, KHDRBS2, EPHA10, SMARCA4, DAW1, NF2, CLDN19, GOLGA2, SLC34A2, MYO7B, BTK, MAP2K1, NKX6-2, TEX2, MS4A6A, GRID1, CENPA, SPATA22, VLDLR, LAMA3, IRF2BP1, PUS7, ZNF506, TTC7B, UCKL1, CBS, LMO7, GALNT17, CLIP1, OR4K5, PDE3A, SLITRK5, LIPH, VWA5B1, PNP, NPHP4, R3HDM2, PHYHD1, PRKDC, UGT3A2, CCDC88A, GLMN, DCHS1, ZC3HAV1L, ZNF551, SERPINC1, LIN54, CFAP54, LOC400499, ALMS1, CMYA5, ROBO2, LUC7L3, UGT1A9, CLEC1B, EDNRB, ANK2, SCN3A, ARG1, GKN2, PGAP1, KLHL4, CHRD, DST, RPF1, RAB30, GABPB2, TENM3, CRTC3, NEK11, SMARCAD1, HECW1, ODF2, ZNF560, SGPL1, GNAS, PRPF8, CFAP69, MATN4, ZNF79, ALX1, HSPG2, GRAMD1C, LAMA1, COL18A1, TEX36, AHNAK, DOCK3, ATF4, CCDC138, ANK3, ZNF74, ITK, RPS6KA1, KIT, ROBO1, ZNF613, FAM194C, ZNF25, ZNF441, RYR1, TUBGCP6, GPR160, PLEKHH1, SLAMF1, PHKA2, ANO5, POLR3B, ANO4, MPRIP, ADAMDEC1, ANKRD6, RAG2, TSC2, DPYD, ZNF749, KSR2, SLC7A5, SERPINB4, RGS6, PLA2G6
